Paper: PMC7748153 (part 2 of 6)
Source: Rummagene, which extracts columns of genes from supplementary tables. Genes are given as human symbols even where the study used another organism, and not in the table's order.

Column: pone.0242773.s042.xlsx-S23_dysregulated_genes-ASD_set
Caption: geneset were dysregulated, at least once across multiple ASD gene expression studies (Table 4, **S23 Table**)  Dysregulated genes overlapped with our dataset with up/down regulation and fold changes.This can be found in supporting excel file.(XLSX)  Click here for additional data file
Genes (224): AGAP1, ANK2, ANK3, ANKRD11, ANKS1B, APBB1, ARHGAP32, ARHGAP33, ARHGEF9, ARID1B, ARNT2, ASTN2, ATP1A3, ATP2B2, ATP8A1, ATRNL1, AUTS2, BCL10, BCL11A, BIRC6, CACNA1A, CACNA1B, CACNA1C, CACNA1G, CACNA2D1, CACNA2D3, CADM1, CADM2, CAMK2A, CAMK2B, CAMSAP2, CAMTA1, CDH8, CELF4, CHD5, CHD7, CIC, CLASP1, CLSTN2, CLSTN3, CMIP, CNKSR2, CNR1, CNTN4, CNTN6, CNTNAP2, CPEB4, CREBBP, CSNK1E, CTCF, CTNNA2, CTNND2, CUX2, DAB1, DAGLA, DAPK1, DDX3X, DLG4, DLGAP1, DLGAP2, DLGAP3, DLX1, DOCK4, DPP10, DPP6, DPYSL2, DPYSL3, DSCAM, ELAVL2, ELAVL3, EP400, EPC2, EPHB2, ERBB4, FEZF2, FOXG1, FOXP1, FRMPD4, GABBR2, GABRA1, GABRA3, GABRA4, GABRA5, GABRB3, GAD1, GAP43, GDA, GGNBP2, GLRA2, GPHN, GPR85, GRIA1, GRID1, GRIK2, GRIK5, GRIN1, GRIN2A, GRIN2B, GRM1, GSK3B, HCFC1, HCN1, HDAC4, HECW2, HNRNPU, HOMER1, HUWE1, ITPR1, JARID2, KAT6A, KATNAL1, KCNB1, KCND2, KCND3, KCNMA1, KCNQ2, KCNQ3, KDM6B, KHDRBS2, KHDRBS3, KIF21B, KIF5C, KIRREL3, KIT, LRFN5, LRRC4, LRRC7, MAP2, MAPK8IP2, MARK1, MEGF11, MEIS2, MYH10, MYO5A, MYT1L, NAV2, NBEA, NCOR1, NEGR1, NEO1, NF1, NFIB, NFIX, NIPBL, NOS1, NOS1AP, NPAS2, NR2F1, NR3C2, NRCAM, NRXN1, NRXN2, NRXN3, NSD1, NTRK3, OPHN1, PACS1, PDE4A, PDE4B, PDZD4, PHIP, PLCB1, PLXNA4, PRICKLE2, PRKCB, PSD3, PTBP2, PTPRT, QRICH1, RAI1, RBFOX1, RELN, RERE, RFX3, RGS7, RIMS1, RIMS3, ROBO2, SAE1, SATB2, SCN1A, SCN2A, SCN8A, SETBP1, SETD2, SEZ6L2, SHANK2, SHANK3, SLC12A5, SLC1A2, SLC24A2, SLC30A3, SLC4A10, SLC6A1, SLIT3, SLITRK5, SMARCA2, SMARCC2, SNAP25, SRGAP3, SRRM4, SRSF11, STX1A, STXBP1, STXBP5, SYN1, SYNE1, SYNJ1, SYT1, SYT17, TANC2, TBR1, TCF4, TNRC6B, TOP1, TRIM33, TRIP12, UBR5, UNC13A, USP7, VIP, YTHDC2, YY1, ZNF827

Column: pone.0242773.s045.xlsx-Non-SAFARI_gene_score_info_S26-Symbol
Caption: We also filtered out 200 genes (**S26 Table**)  Table of non-SFARI Overlapping genes.This is found in the supporting excel file.(XLSX)  Click here for additional data file
Genes (199): AAK1, ACVR1B, ACVR2A, ADAM22, ADCY1, ADD2, ADGRB2, ADGRB3, ADGRL2, ADGRL3, AFF3, AJAP1, AKAP6, AP3B2, APC2, ARHGEF12, ARHGEF7, ARID1A, ARID2, ARID4B, ARK2C, ASIC1, ASTN1, ATP2B1, B4GALT6, BACH2, BCL11B, BSN, CA10, CACNA2D2, CACNB1, CACNG3, CALB1, CDK12, CELF2, CELSR2, CELSR3, CLCN4, CLIP3, CLOCK, CNOT4, CPEB2, CPNE4, CRHBP, CSMD3, DBN1, DCLK1, DCLK2, DLG2, DLG3, DNAJC6, DOCK3, DOCK9, DPF1, EFNB2, ELAVL4, ELMO1, EPHA4, EPHA7, EPHB1, ERC2, ETV1, ETV5, FAM169A, FAT3, FGF13, FLRT3, FRMD4A, FRY, GABRB2, GABRG2, GAD2, GATAD2B, GPM6A, GRAMD1B, GRIA2, GRIA3, GRM2, GRM3, HCFC2, HDGFL3, HECTD2, HECW1, HIVEP2, HSPA12A, JAKMIP2, JPH3, JPH4, KALRN, KBTBD2, KCNA2, KCNA4, KCNA6, KCNIP4, KCNJ3, KCNV1, KIF1A, KIF5A, KLF12, KLF7, L1CAM, LDB2, LGI1, LHX2, LHX6, LNPEP, LRCH2, LRRC4C, LRRTM4, MAP1B, MAP3K12, MCF2L, MLLT3, MPPED2, MYEF2, MYT1, NAV1, NAV3, NCOA1, NEDD4L, NELL2, NFASC, NMNAT2, NOL4, NOVA1, OLFM1, PAK3, PAK5, PCDH17, PCLO, PCSK2, PDE10A, PDE1B, PDE2A, PDE4D, PDE8B, PDS5B, PIP4K2B, PLPPR4, PLXNA2, PLXNC1, PPFIA2, PPFIA3, PPM1E, PRKAR2B, PRMT8, PSD, PTPRD, PTPRZ1, PURG, RALGAPB, RALGPS1, RAPGEF5, RBFOX2, RICTOR, RIMS2, RIMS4, RORB, RPS6KA5, RTN1, RUNX1T1, RYR2, RYR3, SCN3A, SERPINI1, SGIP1, SIPA1L1, SLC17A7, SLC2A13, SLC4A4, SLC8A1, SLIT1, SLIT2, SLITRK1, SNX27, SORCS1, SP4, SPTBN2, SRCIN1, SRPK2, ST8SIA3, STXBP5L, THSD7A, TIAM1, TLE4, TLN2, TMEM132D, TNIK, TNKS, TOX3, TRIM9, USP22, XKR6, ZCCHC14, ZDHHC17, ZFPM2, ZFYVE9, ZNF236, ZNF711

Column: pone.0242773.s025.xlsx-jvenn_overlap_data_S6-Exac
Caption: and 114 genes were found to be shared by all five shortlists (Fig 2, **S6 Table**)  Jvenn overlap data.This can be found in the supporting excel file.(XLSX)  Click here for additional data file
Genes (642): ABCA2, ABCD3, ABHD16A, ABHD17B, ACAN, ACBD3, ACLY, ACTC1, ADAD1, ADAM17, ADAMTS10, ADAMTS19, ADGRA3, ADGRF5, AGO2, AGO3, AGO4, AGPAT3, AHCYL1, AJUBA, AKAP13, AKT1, AKT2, ALAS2, ALB, ALDH1A1, ALG13, AMER1, ANGPT1, ANGPT2, ANKHD1, ANKRD13D, ANKRD52, ANO8, ANP32E, ANTXR1, AP2S1, ARF4, ARHGAP30, ARHGAP31, ARHGAP36, ARHGAP4, ARHGEF6, ARID3B, ARID5A, ARIH2, ARPC4, ASH2L, ATF7, ATG3, ATG5, ATP6V0B, ATP8B2, ATR, AUP1, AZIN1, BABAM1, BACE1, BACE2, BAZ1A, BECN1, BICRAL, BMP4, BMPR1B, BNC2, BTBD2, BTG3, BTK, CACYBP, CALCRL, CALD1, CANX, CAPN15, CAPZA1, CASKIN2, CBFB, CBX8, CCAR2, CCDC12, CCNA2, CCND3, CCNJ, CCZ1, CCZ1B, CD2, CD79B, CD81, CD86, CDC25A, CDC37L1, CDK1, CDK16, CDK2, CDK4, CDK5, CELSR1, CEP170B, CERS2, CFLAR, CHAF1A, CHMP6, CHRM4, CHSY1, CLCN3, CLCN5, CLIP2, CLUH, CMTR1, CNNM2, COL11A1, COL11A2, COL12A1, COL1A1, COL1A2, COL27A1, COL2A1, COL3A1, COL4A5, COL5A2, COLEC12, COPS2, COPS4, COPS5, CRLF3, CRTC2, CRTC3, CSF1, CSK, CSNK2B, CUL4B, CXXC1, CYBB, CYC1, CYTH1, DACH2, DAZL, DBF4, DCHS1, DCTN2, DCTN4, DDR2, DDX23, DENND2A, DENND2B, DERL2, DGKA, DHCR24, DLL4, DNAJC14, DNAJC2, DNAJC3, DNM2, DOCK11, DOCK2, DROSHA, DSG1, E2F2, EBF1, EBF2, EDNRA, EEF1G, ELAVL1, ELF2, ELL2, ENG, EPAS1, ERBB2, ERBIN, ERCC6L, ERP44, ESPL1, ETAA1, EVI5L, EXOC3L2, EZR, F8, F9, FADS2, FAM50A, FAR1, FARSB, FBLN5, FBXO30, FBXW2, FCF1, FCGR1A, FERMT2, FGD5, FGD6, FGF8, FGFR1, FKBP8, FLNA, FLT3LG, FLT4, FMC1-LUC7L2, FMNL1, FNTA, FOXN1, FOXP3, FRMPD3, FRS3, FSTL1, FTH1, FURIN, FUT7, FXR2, FYN, FZD4, G6PD, GAB2, GAREM1, GARRE1, GATA2, GATAD2A, GCH1, GCM1, GCNA, GDF11, GGA1, GID4, GID8, GLA, GLI2, GLIS2, GLUL, GOLGA8M, GPC3, GPHRA, GRHL3, GRIN2D, HACD2, HAPSTR1, HAS2, HDAC7, HELLS, HGF, HIPK2, HMBOX1, HNF1A, HNRNPAB, HOXA3, HPN, HSF5, HSP90B1, HSPA9, HUNK, IFT46, IGF2BP1, IGF2BP3, IGSF9B, IL15, IL27, IL2RB, IL6ST, ILKAP, INHBB, INO80B, INPP4B, INTS13, IRAK1, IRF9, ISY1, ITFG1, ITPK1, ITPKB, JAG1, JAK3, KANK2, KCNH4, KCNQ4, KDR, KICS2, KIF18A, KIF23, KIF4A, KIRREL1, KLF4, KLHL10, KLHL36, KLK13, KMT2B, KMT2D, KMT5A, KPNB1, KRT1, KRT31, KSR2, LAMC1, LAMP1, LAMP2, LAMTOR3, LCOR, LCP1, LCP2, LGALS9C, LHX9, LIMK1, LLGL1, LMNA, LOX, LRRC25, LRRFIP1, LSM1, LSM12, LYN, LYPLA2, M6PR, MAGED2, MAML2, MAP2K6, MAP4K1, MAPKAP1, MAPKAPK2, MAPRE1, MARCHF5, MARCHF6, MARCHF7, MARK4, MAX, MBD2, MBNL1, MECOM, MED12L, METAP2, MGAT2, MID2, MIDEAS, MLF2, MMP14, MMS22L, MORC4, MOSPD2, MOV10, MPZ, MSI2, MTA2, MTA3, MTM1, MYB, MYBL1, MYBL2, MYH14, MYOCD, MYRF, NABP2, NAF1, NAP1L4, NBEAL2, NCOA3, NDFIP1, NELFB, NF2, NFATC2, NFATC3, NFATC4, NFKB1, NKD1, NPDC1, NPLOC4, NPM1, NPR2, NR5A1, NRBP1, NRP1, NSDHL, NTN1, NTN4, NYAP2, ODC1, OPA1, OPN5, ORC2, OSBPL9, OTUB1, OTULIN, P4HB, PABPC1L, PASD1, PAXBP1, PCGF1, PCGF5, PDHA1, PDLIM4, PGM5, PHF1, PHF19, PHF23, PHKA1, PIAS3, PICALM, PIK3AP1, PIK3C2B, PIK3R5, PIM3, PIP4P1, PLEKHO1, PLK1, PLXNB2, PODXL2, PPARD, PRDM1, PRDM14, PRKCD, PRKCQ, PRPF19, PRPF31, PRR5, PSEN1, PSMA2, PSMA3, PSMA5, PSMA6, PSMA7, PSMB2, PSMB3, PSMB7, PSMC1, PSMD3, PSMD4, PSME3IP1, PTAR1, PTDSS1, PTPRU, PYGO1, RAB11A, RAB18, RAB30, RAB4B, RAB7A, RAB8A, RABL2A, RABL6, RACK1, RAF1, RALA, RAP1A, RARA, RARG, RASA1, RASIP1, RAVER1, RBL2, RBM14-RBM4, RBM17, RBM47, RBMS1, RBX1, RDH10, RDX, REC8, REL, RELB, RENBP, REPS1, RER1, REST, RFX2, RIBC1, RMC1, RND3, RNF220, ROR2, RORC, RPL14, RPL18A, RPL19, RPL21, RPL23, RPL6, RPL7, RPL7A, RPL8, RPLP0, RPN1, RPS10, RPS18, RPS19, RPS6, RPS6KB1, RRM2, RSL24D1, RTL9, RUVBL2, RWDD1, RXRA, SALL4, SAMD4B, SARNP, SAV1, SCML1, SCML2, SEC11C, SEC62, SEMA4D, SEPTIN6, SERPING1, SIM1, SINHCAF, SLC18A2, SLC25A28, SLC29A1, SLC2A1, SLC2A14, SLC35B2, SLC35G1, SLC38A2, SLC44A1, SLC4A1, SLC4A2, SLC71A1, SLC9A3, SLC9A7, SMAD2, SMAD5, SMC1B, SNED1, SNRPA1, SNTA1, SNX1, SNX2, SNX5, SNX6, SORT1, SOX13, SOX30, SP2, SPATS2L, SQLE, SREBF1, SRP54, SRPRA, SRPX2, SRSF6, STAT3, STAT5A, STAU1, STEEP1, STK35, STS, STT3B, SVIL, SYDE1, SYT14, TAGAP, TANK, TBX2, TBX3, TBX5, TCF12, TCF7L1, TDRD5, TECR, TENM3, TERF1, TEX11, TFCP2L1, TFE3, TGFBR1, TGIF2-RAB5IF, THOC7, TIPARP, TLN1, TLR8, TM9SF4, TMEM165, TMEM178A, TMEM183A, TMEM63B, TMEM63C, TNFRSF1A, TNFSF12, TNFSF13, TNFSF13B, TNPO1, TNS3, TOMM40, TOP2A, TP53, TP63, TRABD, TRAF2, TRAF3, TRAF4, TRAM2, TRERF1, TRPM6, TSLIG1, TSLIG3A, TUBB3, TUBB4B, TXNL1, U2AF1, UBA3, UBA5, UBAP1, UBAP2, UBE2D2, UBE2E2, UBE2F, UBE2Z, UBE4A, UBXN4, USF1, USP8, VAV1, VCAN, VCL, VDAC3, VEZF1, VIM, WAS, WASF2, WDTC1, WIPF1, WNT3, WNT3A, WNT5A, WTAP, WWC3, XKR7, XRCC5, YKT6, ZBTB21, ZC3H12B, ZC3H12C, ZDHHC15, ZDHHC5, ZEB1, ZFAND3, ZFHX3, ZNF106, ZNF217, ZNF219, ZNF24, ZNF304, ZNF473, ZNF496, ZNF652, ZNF750, ZNG1B, ZSWIM8

Column: pone.0242773.s025.xlsx-jvenn_overlap_data_S6-Krishnan
Caption: and 114 genes were found to be shared by all five shortlists (Fig 2, **S6 Table**)  Jvenn overlap data.This can be found in the supporting excel file.(XLSX)  Click here for additional data file
Genes (1273): A2M, AAMDC, ABCA3, ABCB10, ABCB9, ABCC10, ABHD11, ACAA2, ACAD10, ACADS, ACAP1, ACBD4, ACOT11, ACOT13, ACP2, ACP5, ACSBG1, ACSBG2, ACSF2, ACSL5, ACSS3, ACTG2, ACTMAP, ADAM18, ADAM2, ADAM29, ADAT1, ADAT2, ADCY10, ADCY7, ADCYAP1R1, ADGRV1, ADIRF, ADORA1, ADRA1A, ADRA2A, AFG2B, AGA, AIFM2, AK1, AKR1B10, AKR7A3, ALDH18A1, ALDH3B1, ALG14, ALG9, ALK, ALOX15B, ALS2CL, ALX1, ALX3, AMBN, AMER2, AMIGO3, ANAPC16, ANKEF1, ANKRD34C, ANKRD55, ANO10, ANOS1, ANPEP, ANXA4, ANXA8L1, AOPEP, AP3S2, AP5S1, APOBEC3C, APOBEC3F, APOC4, APOL2, APTX, AQP4, ARAP1, ARFGAP3, ARHGAP27, ARLN, ARMC7, ARSA, ART3, ASB4, ASCC1, ASCL1, ASIC3, ATP1B2, ATP23, ATPAF2, ATRAID, ATXN3L, AUNIP, B3GNT3, B4GALT4, B4GALT7, BAG2, BAIAP2L1, BCAT2, BCDIN3D, BCHE, BCKDHA, BCS1L, BEAN1, BEGAIN, BFAR, BIVM, BKGD, BLOC1S4, BLOC1S5, BMERB1, BOLA1, BOLA3, BRINP3, BTD, C14orf132, C15orf40, C15orf61, C17orf58, C1GALT1C1, C1QL1, C1RL, C1S, C1orf105, C1orf50, C4orf46, C6orf132, C6orf47, CA1, CA14, CALB2, CALCA, CALCR, CAMK2N2, CARTPT, CASP6, CASP7, CASQ1, CAT, CAVIN1, CBY1, CCDC181, CCDC183, CCDC69, CCDC86, CCDC90B, CCHCR1, CCL14, CCS, CD3D, CD40, CD59, CD5L, CD7, CDA, CDC42, CDCA3, CDCP1, CDH12, CDH18, CDH19, CDK20, CDK5RAP2, CDK5RAP3, CDKN2D, CDO1, CDX2, CDY1, CEACAM1, CEACAM5, CEND1, CENPE, CENPK, CEP20, CEP250, CEP43, CES2, CES3, CETN1, CFD, CFHR4, CGA, CHAC2, CHAD, CHCHD5, CHEK1, CHODL, CHPT1, CHRM2, CHRNA3, CHRNB4, CIDEB, CIMIP4, CITED1, CKAP2, CLDN10, CLDN7, CLEC11A, CLIC3, CLN5, CLN6, CLPTM1L, CLU, CLUL1, CMC1, CMTR2, CNGA3, CNGB1, CNMD, CNN2, CNTFR, COA4, COASY, COG8, COL18A1, COL24A1, COL9A1, COL9A2, COLGALT1, COLGALT2, COMTD1, COPZ2, COQ5, COQ9, COX16, CPQ, CPTP, CRABP1, CRADD, CREG1, CRISP1, CROT, CRTAP, CRYAB, CRYBA2, CRYGC, CSN1S1, CSN2, CSNK2A3, CTAGE4, CTBS, CTSH, CTSV, CUTC, CYB561A3, CYB5A, CYB5R1, CYBC1, CYBRD1, CYLC1, CYP20A1, CYP2E1, CYP4F2, CYP4F3, CYREN, DCAF12, DCBLD2, DCHS2, DCT, DDI2, DDIAS, DDX31, DDX55, DECR2, DEFB126, DEMA1, DENND2D, DFFA, DGCR6L, DGLUCY, DHRS1, DHRS3, DHRS4, DHRS4L2, DHRS7B, DHTKD1, DIO3, DIRAS3, DIS3L, DKK2, DLL3, DMAC1, DMAC2L, DMBT1, DMP1, DMRT2, DNAJC10, DNAJC4, DNASE1L1, DOK1, DOK6, DPAGT1, DPF3, DPH3, DPH5, DPYS, DRAM2, DRD5, DSN1, DUS1L, DUS2, DYNLT2B, DYRK4, E2F8, EARS2, ECEL1, ECHDC2, ECHDC3, ECI2, EDDM3A, EDN3, EDNRB, EFCAB11, EFEMP2, EFHC1, EHD2, EHHADH, EIF1AD, EIF2D, ELL3, ELMO3, ELP5, ELP6, EMC3, EMP2, ENDOD1, ENHO, ENO3, ENOSF1, ENTPD3, ENTPD5, ENTR1, EPB41L3, EPCIP, EPHA1, EPHB4, EPS8L1, EPS8L2, ERAP1, ESYT3, ETFDH, ETFRF1, ETNPPL, EVPL, EXOSC3, EXOSC5, EYA4, FABP6, FAH, FAHD2A, FAM114A1, FAM114A2, FAM120AOS, FAM133A, FAM156B, FAM174A, FAM86B1, FANCA, FANCE, FANCG, FANCI, FBXL4, FBXO46, FETUB, FGF1, FGF20, FGF23, FGF7, FGF9, FHL5, FHOD1, FIGN, FITM2, FKBP14, FKBP1B, FKBP5, FLVCR1, FNDC4, FNDC5, FOLR1, FOLR2, FOXA2, FOXD3, FOXE3, FREM1, FRMPD1, FSAF1, FSHR, FSTL3, FUCA1, FUNDC1, FUT2, FXN, FXYD3, FXYD6, FXYD7, FYCO1, GABRA6, GABRR1, GAGE1, GALE, GALK1, GALK2, GALNT10, GALNT12, GALNT16, GALNT6, GALT, GAS6, GBA1, GCAT, GCDH, GCFC2, GCHFR, GDF10, GFER, GFRA1, GGT1, GLRA1, GLRA3, GLRX3, GLT8D1, GM2A, GNAT2, GNAT3, GNG13, GNPNAT1, GNRHR, GNS, GOLPH3L, GON7, GP5, GPHRB, GPLD1, GPM6B, GPN2, GPNMB, GPR143, GPR162, GPR19, GPR50, GPR52, GPRC5B, GPX3, GPX5, GREB1, GREM1, GSTK1, GSTM4, GSTZ1, GSX1, GTF2H2, GTF2H2C_2, GTPBP3, GTSF1L, GUCA1A, GYPC, H1-2, H2AC19, H2AC6, H2AJ, H2BC12L, H2BC5, H3-3B, HACL1, HADHB, HAPLN1, HASPIN, HAUS6, HCN4, HCRTR2, HDDC3, HEMK1, HEXB, HGH1, HIF3A, HIKESHI, HMGCL, HOOK2, HOXB8, HOXC11, HOXC8, HOXD1, HOXD3, HOXD4, HPCAL1, HPS1, HPSE2, HROB, HS6ST3, HSCB, HSD17B7, HSD17B8, HSD3B2, HTATIP2, HTN3, HTR1E, HTR3B, HYI, HYPK, IDH1, IER3IP1, IFI27L1, IFNA10, IFNA14, IFNA16, IFNA5, IFRD2, IFT20, IFT43, IFT74, IGFBP7, IL10RB, IL11RA, IL12B, IL17RC, IL18, IL21, IL27RA, IL33R, IL9R, IMMP1L, IMPG1, IMPG2, INAVA, INPP5K, INTS14, IRAK4, IRF7, ISCA2, ISL1, JMJD4, JMJD8, KCNC3, KCNC4, KCNJ1, KCNJ16, KCNK10, KCNK12, KCNK3, KCNK5, KCNMB2, KCNN3, KCNN4, KCNS3, KCNV2, KCTD11, KIF15, KIF9, KIR2DS2, KL, KLC3, KLHDC8A, KLHL3, KNSTRN, KNTC1, KRT14, KRT18, KRT19, KRT222, KRT7, KRT8, KRTAP1-1, KRTAP1-3, LACTB2, LAD1, LALBA, LAMB2, LAMB4, LAMTOR4, LAT2, LCN2, LDLRAD4, LDLRAP1, LDOC1, LEFTY1, LGALS7B, LGMN, LGR5, LHCGR, LHX1, LIAS, LINS1, LOC102724197, LOXL1, LRRC49, LRRC8B, LUZP2, LUZP4, LYL1, LYRM2, LZIC, LZTS1, LZTS3, MAB21L1, MAB21L2, MACROD1, MADCAM1, MAGEA10, MAGEB4, MAGOHB, MAGT1, MALL, MALSU1, MAN2B2, MANEA, MAP3K20, MAP3K6, MAPK13, MARCHF8, MARCKSL1, MASP1, MAVS, MBLAC1, MBOAT1, MCCC2, MCEE, MCRIP2, MED8, METTL1, METTL21A, METTL22, METTL5, MFAP3L, MFSD1, MFSD12, MGAT4C, MGMT, MGST2, MICALL2, MIEN1, MIS18BP1, MITD1, MKRN3, MLANA, MLEC, MLYCD, MMACHC, MMP26, MOBP, MOG, MOSPD1, MPC1, MPI, MPLKIP, MPPE1, MR1, MRM2, MRM3, MROH7, MRPL2, MRPL24, MRPL30, MRPL36, MRPL37, MRPL41, MRPL44, MRPL46, MRPL50, MRPL54, MRPS11, MRPS18A, MRPS18B, MRPS9, MRRF, MRS2, MSH4, MSTN, MSTO1, MSX2, MT3, MTCP1, MTFR1, MTFR2, MTHFS, MTIF3, MTLN, MTRES1, MUS81, MUSK, MUTYH, MVB12B, MXRA8, MYBPC1, MYF6, MYL12A, MYL5, MYL6, MYL9, MYO19, MYOD1, MYOZ2, N4BP3, NAA11, NAA20, NACAD, NADSYN1, NAGA, NAGLU, NALF2, NARS2, NAT1, NAT2, NCAPH, NCBP2AS2, NDC1, NDST3, NDST4, NDUFAF6, NDUFB7, NEFH, NEK9, NEURL1, NFE2L3, NHLH1, NHLH2, NICOL1, NIFK, NIM1K, NIPAL1, NKAIN1, NKG7, NKX2-1, NKX2-2, NKX3-2, NLE1, NME1-NME2, NME6, NMRK1, NNAT, NOD1, NOL3, NOM1, NOX1, NOX4, NPEPL1, NPHS2, NPM3, NPR1, NPTXR, NQO1, NR0B1, NR1H3, NR1H4, NR2C2AP, NRK, NSG1, NSMF, NSUN4, NT5C, NTPCR, NTSR2, NUBP1, NUDT19, NUDT22, NUDT6, NUDT9, NUP42, NUPR1, NXPE4, OARD1, OCEL1, ODF1, OGDHL, OGFOD3, OIP5, OLIG1, OMA1, OMG, OPLAH, OPN1SW, OPTN, OR11A1, OR1A1, OR1E1, OR2B2, OR2F1, OR2F2, OR2J2, OR2W1, OR3A1, OR52A1, OR7A17, OR7A5, ORAI3, ORC1, OSGIN1, OST4, OSTC, OTX2, OXLD1, OXNAD1, P2RY2, PACRG, PAFAH2, PAK1IP1, PAM16, PARL, PARM1, PARP10, PARP4, PAX2, PAX3, PAX4, PAX7, PCBD1, PCDHB10, PCDHB6, PCDHGA10, PCDHGA3, PCDHGA9, PCDHGC3, PCSK1, PCSK1N, PCSK6, PCTP, PCYT1A, PDCD2, PDE6H, PDHA2, PDIA5, PDRG1, PDZK1IP1, PEG10, PEX39, PFDN6, PFN2, PGAP2, PGPEP1, PHLDA3, PHOX2B, PHYH, PI4K2B, PIGB, PIGC, PIGF, PIGM, PIGP, PIGU, PIGV, PIGW, PIGY, PIK3C2G, PIP5K1B, PIPOX, PKDREJ, PLA2G12A, PLAAT3, PLBD1, PLCB3, PLCH1, PLD5, PLEKHF1, PLGRKT, PLIN2, PLP1, PLPP1, PLPP5, PLSCR3, PMP2, PNO1, PNP, PNPLA2, PNPLA4, PNPO, POLDIP2, POLE2, POLH, POLR1E, POLR2J3, POLR3C, POLR3D, POLR3E, POLR3GL, POU3F4, POU4F1, POU4F2, POU6F2, PPCS, PPIC, PPIL1, PPP1R10, PPP1R17, PPP2R2B, PREB, PREX2, PRF1, PRIMPOL, PRKACG, PRKN, PRL, PROM2, PROS1, PROSER3, PRPH2, PRPS1L1, PRR4, PRRC1, PRRX2, PRSS12, PRSS8, PSMG3, PTAFR, PTCD1, PTGS1, PTPMT1, PTPN7, PTPRCAP, PUS1, PXMP4, PYCR2, PYCR3, PYM1, QPRT, QTGAL, RAB13, RAB25, RAB28, RAB29, RAB32, RAB3B, RAB6B, RAD54L, RBKS, RCAN2, RCC1, RCC1L, RCVRN, RECQL4, REEP4, RETSAT, REXO2, RFPL2, RFTN2, RGS11, RGS6, RHAG, RHBDD1, RHBDF1, RHBDL1, RHNO1, RHO, RHOD, RIC3, RIMKLA, RIOX2, RITA1, RMDN3, RNF121, RNF41, RNFT1, RNPEPL1, RPAP2, RPL10L, RPL39L, RPP25L, RPP38, RPP40, RPS12, RPUSD3, RRH, RRP36, RRP7A, RTCA, RTN4IP1, RTP4, RUMY1, RWDD4, RXFP1, RXYLT1, S100A14, S100P, SAA2, SACK1D, SACK1G, SALL3, SAMD14, SARM1, SAT2, SAYSD1, SCAMP5, SCGB1D2, SCGN, SCN11A, SCPEP1, SCRG1, SCTR, SDHAF1, SEC22A, SELENBP1, SEMA4G, SEPTIN3, SEPTIN4, SERHL2, SERINC2, SERPINF1, SERPINH1, SETD9, SFN, SFRP1, SFXN4, SGCD, SH2D3A, SH3TC2, SHC2, SHC4, SHMT1, SHOX2, SIX6, SLC15A4, SLC17A1, SLC17A3, SLC17A4, SLC18A1, SLC25A10, SLC25A15, SLC25A20, SLC25A38, SLC25A43, SLC27A5, SLC27A6, SLC29A2, SLC29A3, SLC31A1, SLC35C1, SLC35D2, SLC35H1, SLC37A4, SLC38A6, SLC3A1, SLC43A3, SLC45A2, SLC46A3, SLC49A4, SLC50A1, SLC5A6, SLC5A7, SLC6A2, SLC6A5, SLC7A10, SLITRK2, SLPI, SMIM19, SMIM20, SMN2, SMPD1, SMPD2, SMPDL3A, SMR3B, SNCAIP, SNTG1, SOAT1, SOSTDC1, SOX1, SOX2, SOX21, SOX3, SPA17, SPACA1, SPAM1, SPIN2A, SPINT3, SPON2, SPR, SPRYD4, SRPRB, SRRD, SSH3, SSR3, SSTR1, ST6GALNAC4, STARD13, STATH, STBD1, STEAP3, STK32B, STOM, STX18, STX8, STYXL1, SULT1A4, SULT1C2, SUMF1, SUOX, SUSD5, SV2C, SYF2, SYNC, SYS1, SYT11, TAAR2, TACR3, TAGLN, TAGLN3, TAP2, TARBP2, TAS2R10, TAS2R13, TAS2R14, TAS2R16, TAS2R7, TAS2R8, TAS2R9, TATDN1, TBC1D2, TBCCD1, TBXT, TCAIM, TCN2, TCTN1, TEDC2, TEFM, TEX15, TFB1M, TGDS, TGM4, THAP4, THBS3, THEM4, THPO, TICAM2, TIMCC, TIMM10B, TIMM23B, TIMM50, TINAGL1, TINF2, TJP3, TK2, TLCD1, TLL1, TLL2, TM2D1, TM7SF3, TMA16, TMC6, TMCO1, TMCO4, TMED4, TMED7, TMEM132B, TMEM134, TMEM138, TMEM141, TMEM161A, TMEM177, TMEM179B, TMEM181, TMEM184C, TMEM185B, TMEM187, TMEM218, TMEM230, TMEM250, TMEM254, TMEM255A, TMEM38B, TMEM40, TMEM41A, TMEM42, TMEM50B, TMEM53, TMEM69, TMEM80, TMPRSS15, TMPRSS5, TMSB15A, TMSB15B, TMX2, TMX3, TNFRSF14, TNNI2, TNNI3K, TNXB, TOM1L1, TOMM5, TOMM6, TOR3A, TPCN1, TPCN2, TPM2, TPSAB1, TRADD, TRIL, TRIM14, TRIM26, TRIM29, TRIM36, TRIM39-RPP21, TRIM48, TRIM6-TRIM34, TRIOBP, TRIP10, TRIP4, TRMT10C, TROAP, TRPA1, TRPC7, TRPM8, TRPV2, TRUB2, TSBP1, TSEN15, TSHR, TSPAN31, TSPAN4, TTC38, TTF2, TTLL12, TTPA, TUBA3C, TUBB2B, TUSC3, TXNDC15, TXNDC17, TYRP1, TZMP1, UBAC2, UBE2D4, UBE2T, UBXN8, UCP1, UGT1A3, ULBP1, UMAD1, UQCC3, UQCC6, USP18, UTS2, VAMP5, VANGL1, VIPR2, VN1R1, VPS25, VPS26C, VPS35L, VRK2, VSIG10, VWA1, VWA8, WARS2, WDR41, WFDC1, WIF1, WIPI1, WNT10B, WNT2B, WNT8B, WSCD1, YAE1, YARS2, YIPF1, YIPF2, YIPF4, YIPF6, ZBED11, ZIC2, ZIC3, ZIC4, ZIM2, ZKSCAN3, ZMYM6, ZNF132, ZNF165, ZNF208, ZNF221, ZNF385D, ZNF57, ZNF600, ZNF688, ZNF696, ZNF721, ZNF83, ZNF835, ZNG1F, ZPBP, ZSCAN5A

Column: pone.0242773.s025.xlsx-jvenn_overlap_data_S6-SFARI
Caption: and 114 genes were found to be shared by all five shortlists (Fig 2, **S6 Table**)  Jvenn overlap data.This can be found in the supporting excel file.(XLSX)  Click here for additional data file
Genes (271): ABCA10, ABCA13, ABCA7, ACE, ADRB2, AGMO, ALOX5AP, AMPD1, ARHGAP11B, ARHGEF10, ASMT, ASPM, ASS1, ATP6V0A2, AVP, AVPR1A, AVPR1B, BCAS1, BCKDK, BICDL1, BIN1, BRCA2, BST1, C15orf62, C4B, CA6, CACNA1F, CBS, CCDC91, CCNG1, CD38, CD44, CDKN1B, CECR2, CEP135, CEP290, CEP41, CGNL1, CHKB, CHMP1A, CHST5, CIB2, CIBAR2, CIMAP1D, CLN8, CLTCL1, CNTNAP3, CNTNAP5, COL28A1, CXCR3, CYP11B1, CYP27A1, DAPP1, DDC, DDX53, DENR, DGKK, DHCR7, DIAPH3, DMPK, DNAH10, DNAH3, DOCK1, DOCK8, DOLK, DRD2, DUSP15, DYDC1, DYDC2, EMSY, EPPK1, EPS8, ERBIN, ERMN, ESR2, ESRRB, FABP5, FAN1, FBXO15, FBXO40, FCRL6, FGA, FGFBP3, FHIT, GABRQ, GALNT14, GALNT8, GAN, GAS2, GLIS1, GLO1, GNA14, GNB1L, GPC6, GPR139, GPR37, GPX1, GRID2IP, GRPR, GSN, HDAC8, HDC, HEPACAM, HLA-A, HLA-B, HLA-DRB1, HLA-G, HMGN1, HOXA1, HOXB1, HRAS, HS3ST5, HSD11B1, HTR1B, HTR3A, HTR3C, IFNG, IFNGR1, IL1R2, IL6, IMMP2L, IQGAP3, ITGB3, KANK1, KCNJ15, KCNK7, KIAA1586, KIF14, KMO, KMT5B, KRT26, LILRB2, LMX1B, LNPK, LRRC1, LZTS2, MACROD2, MAL, MAPK12, MAPK3, MC4R, MCC, MCM4, MFRP, MSR1, MTX2, MUC12, MUC4, MYH4, MYO1E, NCKAP5, NCKAP5L, NDUFA5, NEXMIF, NINL, NIPA2, NOS2, NR1H2, NRP2, NSMCE3, NTRK1, ODAD4, OR1C1, OR2M4, OR2T10, OR52M1, OTX1, OXT, P2RX4, P2RX5, PAH, PARD3B, PATJ, PCDH15, PCDHA4, PCDHA8, PCDHGA11, PDCD1, PECR, PGLYRP2, PHB1, PITX1, PLPPR4, PLXNB1, PNPLA7, POMT1, PON1, PPP2R1B, PRKN, PRODH, PRSS38, PSMD10, PYHIN1, RAB19, RAD21L1, RANBP17, RASD1, RASSF5, RBMS3, REEP3, RHOXF1, RPL10, RPP25, SAMD11, SASH1, SCFD2, SCN4A, SCN9A, SCP2, SDC2, SDK1, SERPINE1, SGSH, SLC16A3, SLC22A15, SLC22A9, SLC25A24, SLC25A39, SLC27A4, SLC29A4, SLC35A3, SLC35B1, SLC39A11, SLC6A4, SLC7A5, SLC7A7, SLC9A9, SLCO1B3, SPARCL1, SPP2, SRD5A2, SUCLG2, SYAP1, SYT3, TAF1L, TAF6, TAFA3, TBC1D7, TDO2, TERB2, TERT, TH, THAP8, TM4SF19, TMLHE, TNIP2, TNN, TPH2, TPO, TRAPPC6B, TSPAN17, TSPOAP1, TTN, UBL7, UPB1, USH2A, USP9Y, VDR, VIL1, VRK3, VSIG4, WDR93, WNT1, WWOX, XIRP1, ZNF517, ZNF548, ZNF559, ZNF626, ZNF713, ZNF774

Column: pone.0242773.s025.xlsx-jvenn_overlap_data_S6-Duda
Caption: and 114 genes were found to be shared by all five shortlists (Fig 2, **S6 Table**)  Jvenn overlap data.This can be found in the supporting excel file.(XLSX)  Click here for additional data file
Genes (142): ACBD5, ADGRA1, AKAP17A, AKIRIN2, AMN1, AP3S1, ARB2A, BICD2, BMPER, BRINP3, CAB39, CABLES2, CACNG8, CARMIL1, CBLN2, CBX5, CCDC85A, CDK8, CDKL3, CHIC1, CHST10, CILK1, CLCN6, CLMP, CLVS2, CREBZF, CRKL, CSDC2, CSGALNACT1, DDAH1, DIPK1A, DKK3, ELFN1, EPB41, EVI5, FAM13B, FAM20B, FAM219A, FBRSL1, FGFR1OP2, FJX1, FKTN, FOXN3, GABRG1, GOLGA1, GPR119, GPSM1, GSE1, HCN3, INPP5F, KANSL1L, KIF1B, KLHL5, LANCL3, LMBR1, LNPK, LYPD6B, MANEAL, MARCHF10, MARCHF5, MARCHF6, MAST2, MGAT5B, MINDY3, MZT1, NAB1, NRBP2, NSG2, NTS, OR10G9, OR10K2, OR10P1, OR10V1, OR1L8, OR2A2, OR2A5, OR2AT4, OR2D2, OR2M3, OR51G2, OR5B21, OR5K4, OR6C75, OR6F1, OR8U1, PAQR3, PARP8, PBX3, PCDHGA12, PIANP, PNOC, PNPLA6, POGK, PPM1B, PPM1H, PPP1R14C, PPP2R3A, PRKX, PRR18, PRR3, PTPRG, QPCT, RCOR3, RESF1, RETREG1, RGMA, RGMB, RIMKLB, RLBP1, RNF157, RNF182, RNF24, RNPC3, RPRD1A, SH3RF1, SHD, SLAIN2, SLC1A4, SLC22A23, SLC25A36, SORBS1, SPOPL, SPPL3, TAPT1, TDRD3, TLCD3B, TMEM106B, TMEM169, TMEM65, TRPM7, TSPAN13, TTC28, TUBGCP4, UBE2D1, UBXN2A, VSTM2B, WDFY1, WIPF2, WWP1, ZBTB41, ZDHHC22, ZNF318

Column: pone.0242773.s025.xlsx-jvenn_overlap_data_S6-Exac_Krishnan
Caption: and 114 genes were found to be shared by all five shortlists (Fig 2, **S6 Table**)  Jvenn overlap data.This can be found in the supporting excel file.(XLSX)  Click here for additional data file
Genes (107): ADAMTS6, ADGRG2, ATG4A, ATP11A, BMP7, BRINP2, BRIX1, C1GALT1, C3, CCPG1, CD79A, CDH20, CDH6, CENPI, CNOT11, CNTN1, COL4A6, CPT1A, CREB5, CYP26B1, DAAM2, DEF6, DHX37, DMTN, EDA, EIF2B5, ESRP1, FBN2, FLNC, GNAO1, GNB1, HAUS7, HHIP, HMBS, IGSF1, IL13RA1, IL2RG, IRF6, KCNB2, KCNH2, KCNH7, KCNN1, LCK, LPCAT3, MAP3K13, MAP4K4, MDGA1, MEIS1, METTL16, MKX, MSI1, MUC5B, NFATC1, NFS1, NHS, NOP56, NR2E1, NRG2, PAPPA, PCBP3, PIEZO2, PLCG2, PPEF1, PPP1R9B, PRLR, PROX1, PSD4, PTCH1, PTPN9, RAD51, RET, RFX4, RPS8, RXRG, SALL1, SEMA6A, SLC25A19, SLC4A8, SRGAP1, ST14, STMN2, STT3A, SYCP1, TENM1, TENM2, TENM4, TFAP2B, THRB, TKTL1, TM9SF3, TMEM39A, TNFSF12-TNFSF13, TNS1, TPT1, TRPC5, TUT7, UCHL1, UST, VANGL2, WASF3, XYLT1, YWHAB, ZBTB18, ZFYVE21, ZNF133, ZNF521, ZNF609

Column: pone.0242773.s025.xlsx-jvenn_overlap_data_S6-Exac_SFARI
Caption: and 114 genes were found to be shared by all five shortlists (Fig 2, **S6 Table**)  Jvenn overlap data.This can be found in the supporting excel file.(XLSX)  Click here for additional data file
Genes (47): ADNP, AGO1, CACNA1I, CCNK, CDKL5, CUX1, DVL3, EIF3G, EIF4E, EP300, FAM135B, FBN1, FLT1, GATM, GNAS, GRIK4, HDAC3, KAT2B, KLC2, KMT2C, KMT2E, MAOA, MAOB, MBD3, MSN, PACS2, PAFAH1B1, PAX5, PLXNA3, POT1, PSMD12, PTK7, PTPRC, RAB2A, RBM8A, RHEB, SHANK1, SLC6A3, SLC6A8, SLC7A3, STK39, SYNGAP1, TBX1, TCF7L2, UBA6, UNC79, WNK3
